Paper: PMC3782459
Gene lists read by software from the paper's tables and supplementary files (Rummagene). Names were converted to human gene symbols, whatever the organism studied; row order is not kept.

Column: pone.0075815.s010.xls-Sheet1-Table_S3A_Top_statistically_significant_gene_expression_changes_concordant_in_PL21_HL60_and_THP1_cells
Caption: miR-150 or control vector. The most statistically significant differentially expressed genes are shown in **Table S3**  Top statistically significant gene expression changes concordant in PL21, HL60, and THP1 cells. Top statistically significant gene expression changes are displayed as concordant in PL21, HL60, and THP1 cells (S3A) or concordant in PL21 and THP1 cells (S3B). The z-score refers to the statistical significance of the difference in expression in either PL21 cells or HL60 cells. Green text represents decreased expression in miR-150 cells as compared to control cells and red text represents increased expression.(XLS)  Click here for additional data file
Genes (48): FCER1G, TYROBP, CDA, FCAR, TGM3, AP1S2, CHI3L1, AQP9, IL1B, AZU1, RXRA, KRT86, NCF1, MSRB1, HSPB1, ALOX5, IFI30, SLC2A3, TMEM158, UPP1, LILRB3, S100A4, RAB31, KRT81, FGR, GAPT, PLIN2, MAFB, NAMPT, ITGAM, CES1, SUCNR1, CXCL8, S100A9, ATP6V1B2, CCL2, CYBB, CD52, DHRS9, SGK1, FPR2, CD14, CCNB1IP1, S100A8, MSMO1, FPR1, NCF2, MMP9

Column: pone.0075815.s011.xls-Sheet1-Table_S4A_Top_statistically_significant_putative_miR-150_targets_decreased_in_PL21_cells
Caption: from TargetScan with decreased expression in miR-150 transduced cells as compared to control cells (**Table S4**)  Top statistically significant putative miR-150 targets decreased in PL21, HL60, and THP1 cells. Top statistically significant putative miR-150 targets with the largest decreases in gene expression sorted by statistical significance in PL21 cells (S4A), HL60 cells (S4B), THP1 cells (S3C), and all 3 cell lines (combined analysis, S4D). The source of the target prediction is shown in addition to the confidence level associated with this prediction. The z-score refers to the statistical significance of decreased gene expression in the array data in miR-150 cells as compared to control cells.(XLS)  Click here for additional data file
Genes (41): GATAD1, CTH, ATF5, CCL5, CD44, NUP133, QSOX1, ZNF277, FADS1, CEP68, MYO1B, NR2F2, RORB, ARIH2, ATP9A, NEK2, RCAN1, TSR1, CBY1, MYB, TGDS, PPARGC1A, FANCD2, PARP16, MRPS27, CREB1, EIF4B, KANSL3, NCAPG, CEP20, RAB32, TUBE1, TENT5C, DDX51, ZNF577, ZNF331, SHC4, EIF2A, JADE3, TENT4B, USP13
